Gene lists read by software from the paper's tables and supplementary files (Rummagene). Names were converted to human gene symbols, whatever the organism studied; row order is not kept.

Genes (1901): ZSCAN5A, SPTLC1, ANKRD18A, WNT5B, RGPD5, TMEM67, CDH10, USP49, SLC35F3, TBC1D8B, APBB2, MSX2, SOD2, ADRB2, MINDY3, SLMAP, TNFRSF10D, DGKH, ZNF836, RAPGEF6, KCNN4, TNFRSF10A, PAGE1, BCL2A1, FUCA1, LGR4, UBE3B, HSPA4L, PDP1, TRPC4, NTRK3, SNRK, DPM1, SEC16A, CERS6, COL28A1, ZNF564, NPTXR, PJA2, MIA3, LRRC71, CDKL5, ZNF195, FBXL12, ATXN2, ADRA1B, SLC10A7, PRAM1, RNF207, TSGA10, FNIP2, TIGD7, DNAJC16, ADHFE1, TVP23B, SLC2A1, L3MBTL1, TMEM44, ULK4, HGSNAT, GPR155, CCNYL1, TMEM204, ZNF880, SLC22A15, IKBKB, SPP1, CST2, STK24, INPP4B, MLLT10, PAGE3, C19orf18, GTF2B, PPM1H, SEC13, HRK, RABGAP1, CCNT2, ATG16L2, CKB, ATP7B, TAS2R19, OFD1, FAM3C, AREG, FMNL2, SRD5A1, TNPO1, PIN4, MPHOSPH10, FILIP1L, LAMC3, PALLD, DIPK2B, JAG1, F2R, INSC, MYO1E, ZMIZ2, XKRX, LRFN3, SLC37A2, PTBP3, TRAPPC13, DACH2, USP34, BCLAF3, IKBIP, PSG5, VLDLR, TMEM131, NKIRAS1, EFHB, CTAGE4, GIT2, CPNE2, GOPC, ETDB, STC2, LMBR1L, TUFT1, MEDAG, HOMER1, TDG, ZNF587B, LCE2D, PRDM8, FHIP2A, BTBD8, SNX32, SEMA7A, DHRS7, IFI27, STX1A, NCEH1, CD82, CCNG2, FZD8, MDM2, PCDHGB3, BCL9L, TMEM39A, CYP27A1, RND3, BRPF3, RIPK4, PLEK2, TP53INP2, SLC38A2, KMT5B, IGFL3, MYH9, DIS3L2, INTU, F11R, GCNT1, ERGIC1, AMY1C, SLC2A5, ZNF699, KDELR3, GRIA3, MIGA1, TTC7A, PLS3, KRTAP4-8, RRAD, GADD45A, ARHGEF19, TAF7, HBEGF, CHAC1, B3GALT4, ABI3BP, HYDIN, IGSF9B, NEDD9, PRB2, IQCN, GPHN, IRF2BP2, TAP1, FLNB, PPP3CA, FOXO1, DMBT1, MMP12, FCGBP, NOTCH1, GRK5, CARD18, SLC30A4, SLC4A11, EPG5, TNIP1, FLRT3, CYP21A2, PELO, ITGA6, L3MBTL3, IQCJ-SCHIP1, APOBEC3H, NCKAP5, C12orf75, MEAF6, UBAP2, TCIM, SERINC1, CUL3, ATP8B1, BRWD1, DBNL, TMEM170A, CCDC110, ZNF281, ZNF417, SIGLEC14, MYRIP, FAM107A, IL17B, WDR44, ITPR2, CCL4, AK9, H2BC5, BATF2, PRMT9, IL1R2, H2AC6, DAB2IP, USP6, MICAL2, HSD17B2, ARHGDIB, TEX101, TGFB2, CNIH3, PLEKHG5, MED13L, SH3RF2, CENPVL2, ANKRD42, POLH, JMJD1C, SNCA, AGBL2, ADAMTS6, SYT16, RUSC2, IP6K3, TRMT6, ITGA1, GAST, XAGE1B, PON2, UGT2B11, PRY2, CSPG4, ZNF761, PGM5, CNOT8, HIVEP3, TP53TG3, MEI1, TNRC6A, AKNAD1, SHISA2, NUP98, SUPT3H, ATP2C1, PLAT, CLDN16, NSG1, ITGAX, COL4A5, TEFM, PHF20, OGFRL1, GAPVD1, TMEM31, EGR2, PRKAB2, AMER1, IRF1, HENMT1, CDH11, NEK10, STAT4, CALCA, KLF6, HYCC2, LPXN, RPS21, GNAO1, GDF15, TRIM3, XG, PDIA5, C12orf76, CCDC191, WTAP, NIFK, MAP2, C10orf53, C6orf132, AKAP9, PCDHB15, DUSP14, MAST4, FEZ1, NHLRC1, CATSPER1, BRMS1L, VNN1, CCDC9B, ATXN7, RCAN2, AFG2B, CXCL3, BST2, ZNF219, ANKRD1, NBPF14, KRT18, GALNT5, PAPLN, SLC30A1, DGKI, ORM2, GJA10, DCN, GLT8D1, AFF1, PDXK, CD33, MAP2K5, RAP2C, CCNL2, TMTC2, MUC20, ERBB3, PITPNM2, CCN2, CTNND1, ARID3A, ARID4B, CPNE7, SLC6A9, SOCS2, TRAM2, ZNF606, TNFAIP3, ITGA3, UTP14C, EID3, DLX5, PYCARD, CDYL2, MTX3, DPYSL3, NRIP3, APOA1, N4BP2L2, MAP4K4, CFAP263, ABCA1, SHC3, HMOX1, MFNG, THSD4, CCL20, TXNDC11, SPTSSB, IGF2BP1, PPP1R3C, CNTRL, CCPG1, RGS10, SOCS1, TMCC2, PMPCA, CPZ, TUT7, AGRN, FRMD6, SULF2, SETD3, NCOA3, CDC42EP2, PLCG2, PAPSS2, E2F7, NTF3, NEDD4, TG, SAMD3, NPLOC4, ITM2A, TMEM114, SEC63, IER5, PHLPP2, AKAP12, HMGCR, CCDC87, CC2D1B, CCDC190, HOXB5, EREG, ADGRF4, INPP1, NEK8, PTPRQ, PLK3, TDO2, PSD3, PTGIR, FBXO10, HLA-B, FBXO32, STX3, TPBG, KMT2C, GBA2, ST18, ZNF469, YIPF5, CDA, MXD1, AK5, XDH, CASZ1, HHIP, CYP2J2, SCD5, KNCN, KCNK6, TMF1, CDR2, QSOX1, CLIC4, GRIN3B, MYPN, SPOCK3, HEATR5A, TMEM132B, GAS1, ZMYND8, ALG2, PITPNC1, MACF1, SP100, TNXB, NLRP3, PLXDC1, TMTC1, DYRK3, USP12, ANKRD11, ABHD3, ZNF461, ZNF441, DUSP5, PHLDB3, ARFGAP1, P4HA2, JCAD, PSD4, LY6D, CPNE5, CCDC117, PDE4DIP, TEX2, HAS3, PCDH11X, RASAL2, PPM1A, NIPAL4, MAPK11, PLEKHB2, PAIP2, STOX2, SECISBP2, ARHGEF9, GSAP, GATA6, PSAP, IFFO1, NOL4L, CAPN14, TMEM35B, LCAT, CTAGE1, BTN2A1, TFAP2A, TCP1, CFAP418, NANOS3, FCRLA, SDC4, KDM1B, RC3H1, HOMEZ, TFG, FASN, UGT2B15, IRGM, CCL7, KRTAP2-3, SS18L1, PSG1, SLC39A6, H2BC21, CDC42EP3, SLC26A6, PRRC1, RIOK3, SAP18, PTP4A3, STON2, SGIP1, YES1, FIGNL2, ANKRD29, TLR4, STARD5, SLC16A6, EGFR, KITLG, LOC728743, GAREM1, DDAH1, ZNF563, KRTAP1-1, DAPK3, NUMB, AHCTF1, ENTPD3, TBCEL, SMURF2, NRN1L, PRRC2C, SAMSN1, NR6A1, ARRDC2, KIF2A, ZCCHC2, COL7A1, TSPAN10, ITGA2, ANXA4, IDI1, KIRREL3, COQ3, ABCA12, CYTIP, DQX1, SEC31A, EFCAB13, SLC9B1, MYBPC2, SENP6, GGACT, SLC35G2, ELFN2, ZNF449, JARID2, IRX5, GJD3, MAPKBP1, CAMK1D, FRMD4A, FAT1, HCLS1, CCBE1, IL18R1, ZBTB11, PYHIN1, TNFRSF14, CYP3A7, VTA1, TRIM24, ZFP36L1, IVL, AHRR, LTBP1, TTC13, TMEM165, KHDC4, GOLGA6L9, ZNF274, SLC52A1, CHADL, FAM222B, INHBB, MYH13, SPATA31C2, TXNL4B, DHRS3, CNNM1, LRRC28, CNOT4, CASK, TBC1D2, KIF21A, ICOSLG, URB1, DYNC1LI2, ZMAT3, IRAG1, ATP6V0A1, FAM229B, DNAJC28, KRT34, PLA2G4F, ARID3B, ATP6V0E1, TNFRSF11A, NFKBIE, KIF26B, SLC9A5, CNEP1R1, ALOX15B, MAP3K9, PHEX, DCAF7, ALDH7A1, GRIK2, FADS3, SLC26A4, PMAIP1, ZCCHC7, SLC71A2, DACT1, PGBD4, TASOR2, SLC2A8, NTN4, RBM45, LRRC17, TMEM120B, SEC16B, ARHGEF4, SORL1, GOLGA7B, VCX2, TNRC6C, NCR3LG1, VWCE, TTLL11, BAZ2A, KCNS3, PLEKHN1, DCAF13, SLC4A8, CYP4F2, TRAM1, WDR33, FGD4, CREBRF, ST6GAL1, DPP4, TTC9C, SYTL2, TYRP1, E2F3, MB21D2, GSN, IGBP1, CALM2, CCDC82, ZNF625, ENC1, SHOC2, LUZP1, H2AC19, MYOF, ARHGAP17, USP53, CRABP1, KBTBD2, KDM6A, FBXO22, AHNAK2, PFKFB2, SLC38A10, ABLIM1, DKK3, CARD9, MPC1, TRAF4, ASTN1, MAPK13, SFRP2, MED23, COMTD1, TMEM87A, MGAT5, GALP, ZNF319, DAW1, ARCN1, TOP1, SGK1, LRATD1, TCERG1L, RALGAPA1, TMEM87B, SYT2, ZNF439, LYPLA2, ERCC6L2, JAKMIP3, CITED2, SLC20A1, USP15, AMOT, PLXNB1, STXBP5, NUAK2, TATDN1, BCL11B, NPEPPS, CAPN3, LCE2A, EPS8L2, CEACAM1, PTPRU, AP4B1, IKZF2, PPIL6, ZNF79, ANKK1, TMEM178B, LAMA3, MROH1, PLIN2, KLHL15, ECPAS, CCDC186, FMNL3, ZBTB26, CYP39A1, DNMBP, HIF1AN, DUSP1, CORO1C, CYFIP2, REEP2, FEZ2, TNFRSF11B, VGF, LY6G5C, SLC9A7, THBS1, H2BC14, RAB17, FOXF2, ARHGEF17, TCP11X2, GMPPB, ARNT2, KIF3B, TMEM35A, LRIG2, POPDC2, SS18L2, PRKCZ, BHLHE40, GCC2, ARG2, GALNT18, SFT2D1, SEC24A, TSPY10, RSF1, KMT2A, TNKS2, RAD52, CSGALNACT2, RBM14, RNF146, TAF1L, STK4, SACK1E, GABRB1, CFAP251, FRG2C, CCDC13, IGF2R, PKN2, SERINC3, OR6X1, ZNF654, TOX, GDF5, LAPTM5, CCDC80, SCG2, ATM, KLF12, DAAM2, ARFGEF1, OPHN1, SLC2A3, INTS6L, FRZB, RHCE, COL5A3, MRTFB, SPTLC2, CAB39, STAG2, PLA2G4C, TCFL5, DDR1, UGCG, SOCS5, OSBPL9, LRRFIP1, IGFBP5, MST1, TGFBR2, CCNG1, CHD7, MEGF6, NR1D2, GPR68, COG3, SLC1A7, FLI1, SLC1A2, CHSY3, DNAJB9, FAM167A, PDCD1LG2, CATSPERD, VCPKMT, IRX3, UBE2W, PRLR, GPR15LG, TAF2, HDAC11, PNRC2, TCF7, KLF4, OSR1, FLCN, PLPP4, LAMTOR3, MAMDC2, SPACDR, IGIP, WLS, FHAD1, SGPP2, MGAT1, FGF1, STING1, GNG13, EVI5, RUNX1T1, MICA, POU2F2, SHANK2, DNAH10, SERPINE1, RBM33, MN1, BMP1, NOPCHAP1, SLA, AJUBA, ABI1, CHIC1, RAPH1, SACM1L, ERICH1, C17orf107, DENND2A, BRINP2, VPS26C, DOCK9, CDH4, CARMIL1, EXOC2, SPANXC, FAM20C, PDXDC1, DNAJB4, STEAP3, PIKFYVE, FZD6, DAAM1, CLP1, ATP8A2, EIF2AK4, C3, MEGF9, BCOR, ACP5, ZNF365, ARHGEF28, INPP5D, PHF7, BPTF, SNX24, APOD, NTN5, CRH, ARHGEF10, TANC2, MORC2, ITLN2, CYP4F3, CACNA2D3, PRRG1, ARF3, SH2D1A, IGF1R, CDIP1, SIRPA, MED8, TAF4B, RPL27A, DST, PCDHB7, ZNF839, ICA1, TCEAL9, ISYNA1, RNF152, DNAI4, CHIC2, RFX8, VDR, RAB5A, PGBD3, GRAMD1B, DAB2, TGM2, BATF, CFLAR, PCBP4, CCDC112, TLE4, NUDT4, FDXR, MBTD1, SRPK2, RC3H2, SEC24D, CADM1, INSIG2, PTPN22, PSG8, RHOB, CHST7, SESN1, RRBP1, LURAP1L, SLC11A2, ADGRE2, PHACTR4, PAX3, PSMC5, TCEA3, DCDC2, ZNF608, TPP1, TECPR2, DLG2, CCL5, TENT2, RSU1, IGFN1, SCN2A, ATP6V0D1, CAVIN2, PDLIM1, ZNF669, FARP1, COLGALT2, CLDN12, DCLK1, FOXC2, TBK1, MERTK, CCNJL, SESN2, COL5A1, TMEM213, SIPA1L1, LRIG1, METTL8, RAPGEF3, RIGI, AKR1B10, PDHA1, SRGAP3, SLC35B3, HSD17B7, ZNF485, HECW2, ABHD17C, DEFB108B, ERCC6, PALS1, PLXNA3, MMP14, SEC14L2, USP31, ADK, HBS1L, KLHL7, SLC3A1, TMEM47, MOB3B, FRS2, TTC21A, ZYG11B, CYP19A1, LCE1C, RIPOR2, IER3, TMPRSS7, MTHFD2L, DKK1, IL6, MICU1, FAXDC2, FST, RUNX2, KLHL28, SLC39A14, RIN2, FRY, PIK3C2A, AAK1, ZC3H8, BBS7, ITPRID2, NECAP1, KDM7A, TMEM191B, SMN2, SLC8A1, ESM1, IGSF10, MEMO1, SPATA18, TP53INP1, TFPI2, MON2, PEG3, ZMYM5, API5, OLAH, PPM1J, HERC4, SLC44A1, ADAMTS16, ANKIB1, POU3F2, COG5, AP3S1, SARM1, MVD, NTSR2, ZNF728, FBN2, CLCN6, LEPR, PON3, TLR2, FYN, PTCD3, PRKCI, ALCAM, SEC14L1, TRIP12, KRT17, FOXL1, PAMR1, DUX3, SAT1, EDN1, SLC35F5, TBC1D8, IL1B, NDE1, CCDC93, CTAGE15, DEPDC7, ERRFI1, KCNU1, ETNK1, ADAMTS14, IL4R, FBLN5, KDM3A, STK32C, CSPP1, TTC14, LCE3D, PLPP5, PPP1R15A, CORO2A, HAPLN3, MEX3B, PTPRF, RASL11B, TSLIG2, PSG3, SLC4A7, ZBTB16, FLYWCH2, KIAA1549L, RHCG, COG6, PLEKHG4B, LIMK2, TREM2, CES2, NPC1, KIF3C, SLC2A9, MYBPHL, LAMA1, UGT2B10, NEK11, C12orf60, PODXL, FAM90A7, C11orf91, ZNRF3, UNC50, NOG, CLEC3B, PSORS1C1, VASN, PIK3CD, BDP1, UTS2B, BEST1, KLF11, SLC30A9, SQLE, C1orf198, TIPE3, VSTM1, DNER, RHBDL2, VPS13C, TMEM200A, PARD6G, PEAR1, TMEM33, FUBP3, SERPINB7, RAB3B, CEP85L, BTBD3, IL18BP, BEST4, PPM1K, AKR1B15, BMP2, DOCK4, PLXNB3, FBXO34, CDC37L1, QSOX2, NFKB1, HSPA6, CCNL1, ELL2, INSYN2A, LOX, PSTPIP2, ADAP2, SLC7A7, PXYLP1, INHBA, TRAK2, TMC7, PIERCE2, NUP58, FMN2, MYO6, PSG2, DRAM1, RGS9BP, PINK1, DMD, TSPY3, PRDM9, GPATCH2L, HMCN2, MT1F, IL27RA, PAG1, CCL3, ARHGAP22, PTGDR2, SUSD6, FCRL5, TRIB1, RRAGB, TMEM158, TMEM176B, MAPK1, DENND4C, SIRT5, GADD45B, ANK1, NAV3, EOGT, SEC61A1, CTNNBIP1, GAK, STX10, WIPI2, DHX33, FAHD2A, APBA1, CCL27, FMN1, LYSMD2, HID1, GON4L, STARD9, FAM43A, UTP6, PTK2, NF1, LRRC73, EDNRA, OOEP, AMPD3, TCEANC, ZSWIM6, CFAP74, ZFR2, IL1A, KATNAL2, DDX3Y, TMOD2, TSC22D3, ISLR2, TLR6, C11orf87, SEC23B, SPANXN3, ACTR3C, RPGR, GNPTAB, CEND1, PPY, ZNF682, EVA1A, NUDCD1, EBI3, SLC35E3, CCL3L3, HMGA2, TAOK3, AADACL4, GFRA1, ARMC2, CDC42SE2, PHYHIP, MAT2B, COL13A1, FOXF1, RABGAP1L, RALGDS, UAP1, HIPK2, ARID5A, CAPRIN2, ESR1, SGTB, CUZD1, LCN15, ASB2, TRIM7, PISD, PIK3R3, IL4I1, CYP3A5, SLC38A1, ZFYVE1, MEAK7, HPS5, IP6K2, MFGE8, PFKFB4, TTC29, FBXO38, VN1R1, DSCAML1, GM2A, ARMCX3, DLG1, UCN2, TP53TG3C, FGF2, PPP4R4, CHCHD7, TMEM253, ZKSCAN5, KLHL12, DHCR24, EMC3, WHR1, EME2, MRAP2, BCAR3, FICD, PIGV, CES3, RAD17, SLC22A4, PRDM1, MIOS, PHKA1, EPGN, TMEM63C, PALM2AKAP2, UBE2E1, MYOM1, EPB41L4B, MTSS1, LDB1, NANOS1, C12orf56, VPS4B, SELENOS, MTF1, PDLIM2, YRDC, PTPRB, P2RX5, HIP1R, LRATD2, ZNF135, RNF13, ATP6V1B2, KRTAP1-5, CD53, ARHGEF3, LRRN1, EPHB1, ZBED11, ADGRG6, SLC14A1, ZCWPW2, ARHGAP18, ZNF337, ACER2, IARS1, FNDC1, FCHO2, ITGB2, ABHD17A, PRPF38B, MAFF, SULT6B1, ETV7, CLDN1, KRTAP13-2, DCAF8L2, DCAF10, ETS1, LAMC2, CCDC149, RTN3, SLC16A12, RWDD2A, LACTB, PHC2, ABCA13, HMGCS1, BIRC3, FJX1, PIP, RTL5, H2BW1, SERF2, DRC10, TMEM8B, ZNF432, TSPAN32, APAF1, LCE1B, DOCK10, CRYZL1, TNFRSF25, SYNJ1, DOCK2, LOXL4, TMEM131L, TTN, P2RY2, TICAM1, NFASC, TIAM2, COL4A6, KLF5, CYP27B1, CACNG8, PDGFRA, TUBE1, NYNRIN, F2RL2, LCE3A, ZNF841, ZSCAN25, ATP6AP2, MMP15, MMP3, EPS8L1, IL10RB, PTPRH, ZNF280A, TNS3, ZIK1, NLK, CATSPERZ, RRP1B, APPL2, GDPD1, MICB, EXOC8, NPAP1, LRRC9, DNAJC21, LACC1, SCN8A, PLEKHM1, HIC1, FDFT1, HDAC5, MAP9, ACSM2B, HMCN1, ARFGAP3, TMEM243, CCL8, FLVCR2, PROM2, ABTB2, PAFAH2, SLIT2, NXN, PHACTR1, MPHOSPH6, ARID4A, CROT, SAA4, SPRYD3, THBD, HPX, FRMPD4, TGFBR1, CD2, TMEM89, HEXB, FAT4, CHST6, PLEKHG4, MORC3, BLZF1, PSG9, KCTD4, CFAP221, POTEM, FHDC1, ORM1, SLC33A1, ST8SIA1, KCNMA1, UBR3, C16orf82, CPED1, SLC35A3, HHIPL1, TPRG1L, AXL, NALCN, SNAP23, GFOD1, ZNF671, RIMBP3, ANKRD46, PRODH, PSCA, DSP, AHCY, KIDINS220, OSBP2, USO1, CLCA2, SIK1, MAP4K3, BHLHA9, FBXL13, UXT, WDR47, SFTPB, DNM1L, CPB1, RELCH, LRCH2, DCBLD1, NKAIN1, CEACAM3, RUNX1, RHBDF1, SLC23A3, STX6, EIF2AK3, POLR3G, CD59, APOBEC3C, ENO3, NFKBIZ, NRIP1, ADM, SH2D5, NMNAT2, PI4K2B, LMOD1, MMP1, KLLN, DUSP11, FRA10AC1, SIPA1L2, ICAM5, SNAI3, HTR1F, GSDME, CTAG1A, BMP6, PTX3, DENND2C, RGS16, PMEPA1, EDA, CELF6, BIRC2, SSR2, WDFY3, CYSRT1, SERPINB2, SYDE2, MTO1, GOLGA2, NLRP1, MTM1, DOLK, NECTIN4, GGNBP2, MIA2, BTAF1, ZNF550, LRRC2, LRRC56, PANK3, TACC1, CPEB2, ZC3H12B, FAM227B, TENM2, CD70, CTSS, FAAP20, PRKX, NUS1, PTPN12, SLAMF8, RSRP1, ZNFX1, ZNF512, ASAP2, MAGEA8, ZP4, CBS, MMP24, ZMYM2, GPATCH2, TEX19, EPHA2, BICC1, SOS2, BMS1, CCRL2, RETSAT, DRAXIN, ELL3, RASA2, CYLD, KRT19, IRS2, ASAP1, GXYLT1, GLUL, YPEL3, PTPRK, KRT80, SPINT2, SWAP70, KCNK1, GTF3C3, PRL, NBEAL1, RFLNA, ARF6, KCNIP3, C8B, C8A, ZNF75A, GABBR2, TGM1, FOLR3, ERC2, SMNDC1, ZNF397, PLK2, TMEM255B, ARFGEF2, MIA, TMEM51, SLC35D1, SBF2, GOLGA6L4, IYD, ALOX5AP, PLXNB2, ZNF235, ABCB4, SACS, BSN, BNC1, FLYWCH1, ARHGEF37, PLD6, CABYR, MYH2, TCF20, KBTBD7, PRDM12, RELB, FAM171B, SLC4A5, MBD5, ZDHHC8, LNX2, THBS2, TRAK1, IL24, TVP23C, GOLGB1, MARS2, HS3ST3B1, OTOGL, H2BC12, DCBLD2, PCSK4, ANKRD35, CASP10, METAP2, MYT1, RNF170, TPCN1, ARHGAP12, RD3, LRRC70, PLXNA2, ZMYM6, APC, GAN, WWP1, FBLL1, FRMD8, RAI14, CEMIP, DISP2, ARSG, IL33R, CLEC2A, CLEC18B, NOAZFP, RBFOX1, PWWP2A, SLC25A30, SUGCT, RRM2B, RGS17, MAF, ZBTB5, RGS2, H2BC13, XPR1, FOXO6, APOBEC3F, CCNDBP1, FOXO3, PRB4, POFUT2, SPANXB1, UBD, KIT, GCLC, RIC1, RAC2, ICE2, GREM1, ANKRD26, NOM1, MSANTD2, PANK2, PHF14, GLS, PLPPR4, ACTL10, ZNF404, ACSL3, ARMC9, SDAD1, EHF, BLCAP, MINDY2, STARD13, AMOTL2, ZC3H12A, FNBP1L, GOLT1B, CDCP1, RELL2, EPHX4, DNAH5, NFKBIA, TNIK, CHRD, BBC3, GOLGA4, FKBP7, PNMA8B, SHROOM3, RECQL, CGRRF1, ACBD3, MAN1A1, TMEM245, TM2D2, HSPB3, FOXQ1, FOS, ISM1, VCF1, ENTPD7, SVEP1, MED28, IGHMBP2, LGI4, ARHGAP24, BMF, BEST3, MGAM, CAP2, TMEM161B, TMEM171, DOP1B, BFSP1, PGPEP1, KDM5B, SPATA13, ACSS1, SCG5, LCOR, CALD1, NUPR1, ZNF385B, ADAMTS5, STK10, CEP350, NCKAP5L, ABLIM2, STON1, PNPLA3, HS6ST3, RALGAPB, ADRA2C, ABTB1, MACO1, SMTN, KCTD16, SNAI2, PDZRN3, CD163, ASMTL, PQBP1, DPF3, PHACTR2, EP400, GRAMD2B, ALS2, UTP18, PACRGL, RPAIN, MYH8, LRRC15, CD163L1, WDR37, XIAP, ICAM1, PDCD10, BLNK, NHERF1, HSPG2, MCL1, YIF1B, WNK4, CLK1, CCNK, AGTPBP1, OXSR1, LEO1, MGLL, FAM133B, PSMA1, KCTD10, GPR39, ATP6V0A4, GRIN2C, KLF2, LBH, PHF20L1, SLC2A14, PGM3, PPP1R3G, ECE1, LTN1, MOK, MPP4, STYK1, PPFIBP1, IDS, TMPRSS2, HS1BP3, TCF23, CDH26, PCDHGB2, IL33, SLC16A2, PRKG1, CPA4, ARHGAP29, SPATA6L, ABCC5, MUC5AC, NRBP2, NKD1, STK17A, MYO1F, LRCH1, OPN4, TSPYL2, FGF18, CCN1, KLRC1, AKAP13, KDM4B, MED10, ZNF207, BOD1L1, CD274, LMCD1, TRIM2, UPP1, KIAA1586, CERS5, HERPUD1, MYO1B, RHBDF2, DYNC2LI1, DKKL1, TRIB2, NSRP1, SRP54, TSPAN9, HAO1, CCK, PIBF1, PCYOX1L, SEMA3B, DENND3
Column: cddis2016196x18.xls-Up_siRNA_AD_vs_AD_2900_gens-Unnamed_5
Caption: Click here for additional data file

Paper: PMC5108308 (part 4 of 4)
